Paper: PMC11468678
Source: Rummagene, which extracts columns of genes from supplementary tables. Genes are given as human symbols even where the study used another organism, and not in the table's order.

Column: ADHM-12-2301109.nxml-Table_1-Gene
Genes (6): COL1A1 COL3A1 ELN HPRT1 MMP2 YWHAZ
